Paper: PMC10266220
Source: Rummagene, which extracts columns of genes from supplementary tables. Genes are given as human symbols even where the study used another organism, and not in the table's order.

Column: Table_2.xlsx-Supplementary_Table_2-Unnamed_8
Caption: 349. We identified 81 DMPs mapping to 36 different genes ( Figure 2 ; **Supplementary Table 2**)  Click here for additional data file
Genes (35): PARP11 IFI27 SP100 CMPK2 PARP14 IFITM1 IRF9 IFIT1 PDE7A MX1 OAS2 USP18 TRIM14 RABGAP1L OAS1 B2M IFI44 IRF7 PARP9 IFIT3 LY6E RSAD2 TRIM22 IFI44L ADAR TNRC18 IFIH1 CIMAP1B TNK2 PLSCR1 EPSTI1 HELZ2 TAP1 OASL DDX60
